Paper: PMC5892046
Gene lists read by software from the paper's tables and supplementary files (Rummagene). Names were converted to human gene symbols, whatever the organism studied; row order is not kept.

Column: 12885_2018_4251_MOESM5_ESM.xlsx-Sheet1-gene
Caption: expression analysis contrasting these two subgroups. Using a q-value cut-off of 0.01 we identified **5**  104 signature genes differentially expressed between tumor grades II and III. (XLSX 13.7 kb)
Genes (100): ACOX2, ACTR3, ACY3, ADRB2, AFAP1L1, AGMAT, ARAP2, BAIAP3, BATF2, BUB3, CCND3, CDCA8, CDH4, CDHR3, CEP152, COL28A1, COL9A2, CPNE5, CSF2RA, CTDSPL, CYYR1, DEPDC1, DHRS9, DRAXIN, DZIP1L, E2F7, EDNRB, EYA1, FABP7, FBXL7, FHDC1, FLT4, FOXG1, FOXO1, FSTL5, FXR2, FZD7, FZD8, GALNT16, GBE1, GCLC, GLUD1, GRIN3A, GUCY1A1, HAP1, HKDC1, HS3ST4, KAZALD1, KCNH8, KCNJ16, KIF2C, KREMEN2, LDLRAD4, LIPC, LIPG, LYVE1, MFGE8, MICB, MLXIPL, MMD2, MYBL1, NCALD, NDP, NEK11, NUCB2, OSR1, OSR2, OSTM1, P2RY12, PAM, PIK3R3, PKMYT1, PKN3, PLAGL1, PLEKHA2, POLH, PPIF, PPP2R5A, RACGAP1, RIPOR3, S100A3, SALL1, SASH1, SEPTIN11, SLC12A1, SLC15A2, SLC6A9, SPON1, ST8SIA2, STIP1, SUSD5, TAF12, TENT5C, TMEM196, TMEM47, TTYH1, UPP2, VGF, WDR53, ZNF521

Column: 12885_2018_4251_MOESM6_ESM.xlsx-Sheet1-gene
Caption: Moreover, there were in total 100**6**  1006 transcription factors of the gene signature. (XLSX 92.4 kb)
Genes (1002): AAAS, AAMP, ABTB2, ACAP2, ACBD6, ACTN2, ADAP2, ADARB2, ADGRA1, ADNP2, ADRB2, AFAP1L1, AFF1, AGL, AGPAT2, AHDC1, AKAP1, AKAP13, AKT2, AMFR, AMH, AMT, ANAPC2, ANGEL2, ANK1, ANK2, ANK3, ANKAR, ANKDD1A, ANKMY1, ANKRA2, ANKRD1, ANKRD13B, ANKRD13C, ANKRD16, ANKRD17, ANKRD22, ANKRD23, ANKRD27, ANKRD35, ANKRD39, ANKRD45, ANKRD55, ANKRD9, ANKS6, ANP32A, AP1B1, APBA3, APBB1IP, APTX, AR, ARAP2, ARHGAP10, ARHGAP24, ARHGAP25, ARHGAP9, ARHGEF1, ARID1A, ARID5A, ARMC10, ARMC3, ARMC5, ARMCX1, ARMCX2, ARMCX5, ARPC1B, ARTN, ASB11, ASB12, ASB16, ASB3, ASB6, ASB8, ASCC3, ASCL1, ASCL2, ASF1A, ASPH, ATAD3A, ATF6B, ATMIN, ATOH8, ATRX, BACH2, BAHD1, BARHL1, BATF2, BATF3, BBS4, BCL10, BCL6B, BFAR, BHLHE41, BIN1, BIN2, BIRC2, BIRC7, BLM, BLVRA, BLZF1, BMP2, BMP3, BMP7, BMP8A, BMP8B, BOLA1, BRAP, BRD8, BRD9, BRPF3, BRWD1, BSDC1, BUB3, C19orf47, CABIN1, CACHD1, CACNA2D4, CALCOCO1, CAMTA1, CARD11, CARD8, CARD9, CARM1, CASKIN2, CASP4, CASP5, CASP8, CASP8AP2, CASP9, CASZ1, CBFB, CBX5, CCNB3, CCND3, CCNE1, CCNG1, CCNG2, CCNL2, CCNY, CCT4, CD74, CDC27, CDK5R2, CDKN1A, CDKN2B, CEBPB, CEBPD, CEBPE, CEBPG, CEBPZ, CECR2, CELF3, CELF6, CENPT, CEP70, CERK, CFAP44, CFAP52, CFAP70, CHD9, CHERP, CIC, CIITA, CIRBP, CITED2, CITED4, CLGN, CLIC1, CLIC2, CLIC4, CLIP3, CLIP4, CLSTN1, CNKSR1, CNOT2, CNOT3, CNOT6, COL11A1, COL11A2, COPS4, CREB3L1, CREB3L4, CREBL2, CREG1, CREM, CSDE1, CSRNP1, CSRP3, CUL1, CUL4A, DAW1, DCAF4L2, DDB1, DDX20, DDX5, DEPDC1, DEPDC7, DHX34, DLX3, DLX4, DMAP1, DMBX1, DNAI4, DNAJC2, DNMT3B, DPF2, DR1, DUS3L, DUSP12, DVL1, DVL2, DVL3, DYRK1B, DZIP1L, E2F7, EAF2, EBF3, EBF4, ECD, EGF, EGR1, EGR2, EGR3, EID2, EIF3K, EIPR1, ELF4, ELF5, ELK3, EMC2, EN2, ENO1, EPAS1, EPS15, ERBB2, ERBB4, ERCC3, ERF, ERI2, ESRRA, ESRRG, ETS1, ETS2, ETV4, ETV7, EVX1, EYA1, FAM171B, FERMT1, FERMT3, FEV, FLNA, FOSL2, FOXD3, FOXE1, FOXE3, FOXF2, FOXG1, FOXJ3, FOXO1, FOXP2, FOXP3, FOXP4, FUS, GABPA, GADD45A, GATA1, GBX2, GID8, GLI1, GLI3, GLIS1, GLIS2, GLIS3, GMEB1, GMEB2, GPR155, GREB1, GRIP1, GRM6, GSX1, GTF2B, GTF2E1, GTF2F1, GTF2H4, GTF3C3, GTF3C5, HAND2, HDAC1, HDAC10, HDAC3, HDAC4, HDAC6, HES6, HEY1, HEYL, HHEX, HIPK1, HIVEP3, HLA-DRB1, HMBOX1, HMG20B, HMGA1, HMGB3, HMX1, HOXA11, HOXA13, HOXA4, HOXA5, HOXA6, HOXA7, HOXC4, HP1BP3, HR, HSF2, HSF2BP, HSF4, ICMT, ID3, ID4, IFT56, IKZF1, IL16, ING5, INO80C, INSM1, INSM2, IRF3, IRF5, IRF6, IRF8, IRX2, IRX3, IRX5, ITGB3BP, JADE1, JAK2, JDP2, JUN, KANK1, KANK2, KANK3, KAT2A, KCMF1, KCNIP3, KDM1A, KEAP1, KLF1, KLF11, KLF6, KLF9, KRABD5, LENG9, LHX1, LHX2, LHX3, LHX5, LHX9, LMO4, LMX1A, LPCAT1, LPCAT2, LYL1, MACF1, MAF, MAFK, MAML3, MBD2, MBD6, MBNL1, MBNL2, MCM4, MCM6, MDM2, MED12, MED20, MED23, MED25, MED31, MED7, MEF2A, MEF2C, MEF2D, MEIS1, MEIS3, MEOX2, MESP2, MGA, MIER1, MITF, MKX, MLLT10, MLLT3, MLXIPL, MN1, MNDA, MORF4L1, MRRF, MRTFA, MSX2, MTF1, MTF2, MYB, MYBL1, MYCN, MYNN, MYOD1, MYT1, MYT1L, NAA11, NCOA5, NEUROD1, NEUROD4, NEUROG2, NFATC1, NFATC2, NFATC4, NFE2L1, NFIA, NFIL3, NFKB1, NFKBIB, NFKBID, NFKBIL1, NFRKB, NFYA, NFYC, NHLH1, NKX2-1, NKX2-2, NKX2-5, NKX2-8, NKX3-1, NOC4L, NONO, NOTCH1, NOTCH2, NR1H2, NR1H3, NR1I2, NR2E1, NR2F1, NR2F2, NR4A2, NR4A3, NR5A1, NRBF2, NRG1, NUFIP1, NUP62, ONECUT1, OPTN, OSR1, OSR2, PAN2, PAX5, PAX6, PAXIP1, PBXIP1, PCBP3, PCGF2, PER2, PER3, PEX14, PHB1, PHF1, PHF21A, PHTF1, PIAS4, PIKFYVE, PLAG1, PLAGL1, PLAGL2, PLEK, PLEKHA4, PLXNB1, PLXNB3, PLXND1, PML, PNRC1, PNRC2, POLE4, POLR1B, POU2F2, POU3F1, POU3F3, POU4F1, POU4F2, PPARD, PPARGC1B, PPP2R3B, PPP3R2, PQBP1, PRDM13, PRDM16, PRDM2, PRMT3, PROX2, PRPF6, PRR12, PRR3, PSMC2, PSMC5, PSPC1, PTEN, PTTG1IP, PURG, RAD21, RAPGEF3, RARA, RARG, RAX, RB1, RBBP4, RBBP7, RBM10, RBM22, RBM6, RBPMS, RBSN, RCOR2, RERE, REST, RFX6, RGS7, RHOA, RHOXF1, RIOK2, RIPK3, RLF, RNASE2, RNF112, RNF113A, RNF114, RNF220, RNF31, RNF4, RNF6, RNFT2, RORC, RPA2, RPRD1B, RREB1, RRN3, RUNX1, RUNX2, RXRB, RYBP, SALL1, SALL4, SART1, SART3, SCMH1, SCML2, SCRT1, SERTAD1, SETDB1, SF3A2, SF3A3, SFPQ, SIAH2, SIM2, SIRT2, SIRT3, SIRT6, SIX4, SIX5, SKI, SLC22A4, SMAD3, SMARCA1, SMARCC1, SMARCC2, SMARCD1, SMARCD3, SNAI3, SNAPC2, SNIP1, SNRNP200, SNRNP40, SOHLH2, SOX12, SOX13, SOX6, SOX8, SP100, SP110, SP140L, SP5, SP7, SPEN, SPI1, SSBP2, SSBP3, SSH1, STAT5A, STAT6, SUPT3H, SUPT5H, SUV39H1, TADA1, TADA2A, TADA3, TAF12, TAF13, TAF1A, TAF1B, TAF1C, TAF1D, TAF4, TAF4B, TAF5, TAF7L, TAF9B, TAL1, TAL2, TANGO6, TAX1BP1, TBL1XR1, TBP, TBX5, TBX6, TCEAL8, TCF19, TCFL5, TERF2, TET1, TFAP2A, TFAP2E, TFAP4, TFCP2, TFEC, TGFB1, TGIF1, THAP3, THAP6, THAP8, THAP9, THOC6, THRAP3, TIAL1, TIGD3, TIGD6, TIPARP, TLE1, TLE4, TLE6, TLX1, TMEM67, TMEM68, TMTC1, TMTC2, TNKS, TOE1, TOMM34, TOMM70, TOX3, TP53, TP53BP2, TRAF4, TRAF7, TRIB3, TRIM17, TRIM21, TRIM28, TRIM3, TRIM33, TRIM35, TRIM37, TRIM38, TRIM4, TRIM47, TRIM48, TRIM52, TRIM58, TRIM61, TRIM66, TRIM68, TRIM8, TRIP4, TRIT1, TRNAU1AP, TRPC1, TRPC3, TRPV1, TRPV2, TSC22D2, TSC22D4, TSG101, TSHZ3, TTC13, TTC14, TTC17, TTC27, TTC31, TTF1, TTF2, TUB, TUT1, TUT4, U2AF1, U2AF1L4, U2AF2, UBE2K, UBE2L3, UBE2N, UBE3A, UBE4B, UBR4, UBTF, UHRF2, UIMC1, UNK, UNKL, USF2, UTP15, VARS1, VASP, VAV1, VAX2, VBP1, VDR, VENTX, VGLL2, VPS11, VPS25, VPS72, VPS8, WAC, WAS, WASL, WDCP, WDR12, WDR24, WDR25, WDR27, WDR3, WDR38, WDR4, WDR41, WDR47, WDR53, WDR59, WDR77, WDR89, WDR91, WDTC1, WIZ, WRAP53, WSB1, WSB2, WT1, XAB2, XPNPEP2, XPNPEP3, YAP1, YARS1, ZBTB17, ZBTB20, ZBTB24, ZBTB3, ZBTB33, ZBTB34, ZBTB40, ZBTB42, ZBTB45, ZBTB47, ZBTB48, ZBTB49, ZBTB7B, ZBTB8B, ZBTB9, ZC3H10, ZC3H18, ZC3H6, ZC3H8, ZCCHC14, ZCCHC17, ZCCHC24, ZCCHC7, ZCCHC8, ZCWPW1, ZCWPW2, ZDHHC11, ZDHHC19, ZFP14, ZFP2, ZFP30, ZFP36, ZFP36L1, ZFP37, ZFP41, ZFP62, ZFP69, ZFP82, ZFR2, ZFYVE21, ZFYVE27, ZFYVE9, ZGLP1, ZGPAT, ZIC1, ZIC4, ZIC5, ZIK1, ZKSCAN2, ZKSCAN3, ZKSCAN4, ZMAT3, ZMIZ1, ZMIZ2, ZMYND12, ZNF101, ZNF106, ZNF107, ZNF114, ZNF117, ZNF132, ZNF133, ZNF134, ZNF135, ZNF138, ZNF140, ZNF146, ZNF155, ZNF160, ZNF165, ZNF175, ZNF18, ZNF182, ZNF185, ZNF189, ZNF19, ZNF195, ZNF197, ZNF2, ZNF200, ZNF208, ZNF211, ZNF219, ZNF222, ZNF223, ZNF224, ZNF226, ZNF230, ZNF235, ZNF239, ZNF24, ZNF254, ZNF257, ZNF26, ZNF263, ZNF264, ZNF268, ZNF274, ZNF275, ZNF276, ZNF296, ZNF30, ZNF300, ZNF302, ZNF304, ZNF319, ZNF32, ZNF324, ZNF326, ZNF329, ZNF331, ZNF333, ZNF335, ZNF337, ZNF33B, ZNF341, ZNF343, ZNF362, ZNF383, ZNF384, ZNF391, ZNF408, ZNF414, ZNF416, ZNF419, ZNF420, ZNF423, ZNF428, ZNF43, ZNF436, ZNF438, ZNF442, ZNF45, ZNF461, ZNF474, ZNF485, ZNF488, ZNF490, ZNF491, ZNF493, ZNF501, ZNF502, ZNF506, ZNF507, ZNF513, ZNF514, ZNF518B, ZNF519, ZNF521, ZNF526, ZNF527, ZNF529, ZNF544, ZNF546, ZNF547, ZNF549, ZNF551, ZNF555, ZNF557, ZNF558, ZNF560, ZNF563, ZNF565, ZNF566, ZNF567, ZNF568, ZNF569, ZNF57, ZNF571, ZNF572, ZNF574, ZNF576, ZNF580, ZNF584, ZNF585A, ZNF589, ZNF593, ZNF596, ZNF606, ZNF607, ZNF615, ZNF618, ZNF619, ZNF620, ZNF622, ZNF624, ZNF625, ZNF626, ZNF630, ZNF644, ZNF646, ZNF653, ZNF654, ZNF660, ZNF662, ZNF671, ZNF672, ZNF680, ZNF681, ZNF684, ZNF687, ZNF691, ZNF697, ZNF70, ZNF700, ZNF71, ZNF711, ZNF713, ZNF75D, ZNF76, ZNF763, ZNF764, ZNF77, ZNF770, ZNF775, ZNF776, ZNF780A, ZNF785, ZNF787, ZNF79, ZNF792, ZNF793, ZNF8, ZNF804A, ZNF805, ZNF821, ZNF830, ZNF843, ZNF85, ZNF875, ZNF98, ZNFX1, ZNRF2, ZNRF3, ZSCAN10, ZSCAN12, ZSCAN18, ZSCAN20, ZSCAN22, ZSCAN32, ZSCAN5A, ZUP1, ZXDA, ZXDC, ZZZ3
